Gene lists read by software from the paper's tables and supplementary files (Rummagene). Names were converted to human gene symbols, whatever the organism studied; row order is not kept.

Genes (34): USP22 USP50 CYLD TNFAIP3 USP9Y USP21 USP16 USP4 USP10 USP11 USP7 USP29 USP17L2 BRCC3 USP20 UCHL5 USP5 USP8 USP33 USP9X BAP1 COPS5 USP6 USP14 USP25 USP15 USP26 USP19 USP42 PSMD14 USP32 USP3 USP1 USP18
Column: oncotarget-06-12872.nxml--Name
Caption: proteasomal degradation of proteins tagged with ubiquitin, and in trimming ubiquitin from tagged proteins [**2**]  Experimental DUB inhibitorsUSP1USP5USP7USP8USP9XUSP11USP14UCH37UCH-L1UCHL5DUB (pan)

Genes (8): USP14 USP7 USP11 USP1 USP9X USP8 USP5 UCHL5
Column: oncotarget-06-12872.nxml--DUBs
Caption: proteasomal degradation of proteins tagged with ubiquitin, and in trimming ubiquitin from tagged proteins [**2**]  Experimental DUB inhibitorsUSP1USP5USP7USP8USP9XUSP11USP14UCH37UCH-L1UCHL5DUB (pan)

Paper: PMC4536986
